Paper: PMC13602225 (part 7 of 14)
Source: Rummagene, which extracts columns of genes from supplementary tables. Genes are given as human symbols even where the study used another organism, and not in the table's order.

Column: mmc6.xlsx-Sheet1-Table_24_EC_cells_1_MDA5946T_-_48_h_control_vs_CVB3
Genes (1624): AASDHPPT ABCA2 ABCA3 ABCB6 ABCB8 ABCD3 ABL1 ACADS ACADVL ACAP3 ACAT1 ACBD3 ACE ACOT11 ACOT13 ACP3 ACSL3 ACSL4 ACTB ACTR10 ACTR1A ACTR1B ACTR2 ACTR8 ACVR1 ADA2 ADAMTS2 ADCK2 ADCY2 ADD1 ADD3 ADGRB2 ADGRG1 ADGRL1 ADORA2A ADRA2A ADSS2 AFF4 AGAP1 AGBL4 AGFG1 AGMAT AGPAT5 AGPS AGRN AHDC1 AHI1 AHR AK1 AKIRIN1 AKR1A1 AKT2 AKT3 ALCAM ALDH1A1 ALDH7A1 ALDH9A1 ALKBH5 AMPD2 AMT ANAPC5 ANKRD11 ANKRD13C ANKRD17 ANKRD26 ANKRD46 ANKRD50 ANKS1B ANKS6 ANXA5 ANXA6 ANXA7 AP1B1 AP1G2 AP1S1 AP2B1 AP3D1 AP3M1 APIP APLP1 APOOL APP APPBP2 AQP3 ARCN1 ARF1 ARFIP1 ARGLU1 ARHGAP1 ARHGAP5 ARHGDIA ARHGEF1 ARHGEF10L ARHGEF11 ARHGEF2 ARHGEF3 ARHGEF7 ARID3B ARID4B ARL1 ARL2BP ARL5B ARL6IP5 ARLN ARMCX3 ARPP19 ARRDC3 ARRDC4 ARSA ARSD ARSJ ARVCF ASAH1 ASMTL ASNSD1 ASPHD1 ATAD1 ATF6B ATG12 ATN1 ATOX1 ATP2A2 ATP2A3 ATP2C1 ATP5F1A ATP5F1B ATP5F1C ATP5F1D ATP5F1E ATP5IF1 ATP5MC3 ATP5MG ATP5MK ATP5PB ATP5PD ATP6AP1 ATP6AP2 ATP6V0B ATP6V0C ATP6V0D1 ATP6V0E1 ATP6V1A ATP6V1B2 ATP6V1C1 ATP6V1D ATP6V1E1 ATP6V1G1 ATP6V1H ATP8A1 ATP9A ATP9B ATXN1 ATXN10 B2M BACE1 BAG1 BAG5 BAHCC1 BASP1 BAZ2B BCAM BCAP31 BCAR1 BCAS2 BCCIP BCL10 BCL9L BEX4 BEX5 BHLHE40 BHLHE41 BICD1 BLOC1S2 BMI1 BNIP3L BORCS5 BPNT1 BRD1 BRINP1 BRIX1 BRK1 BROX BRSK1 BSG BSN BTBD1 BTF3L4 BUB3 C12orf75 C14orf119 C18orf32 C19orf53 C1D C1GALT1C1 C1QL1 C1orf122 C1orf198 C21orf58 C21orf91 C2CD4C C3orf38 CACNA1D CACNA1H CADM4 CADPS CALB2 CALCOCO2 CALM1 CALM2 CAND1 CAPN1 CAPNS1 CAPZA1 CAPZA2 CAPZB CARHSP1 CARM1 CASC3 CASD1 CASP3 CASP6 CBFA2T2 CBFB CBR1 CBX6 CCDC106 CCDC124 CCDC8 CCDC85B CCDC92 CCND2 CCNG1 CCNG2 CCNL2 CCT2 CCT6A CCT8 CD164 CD46 CD59 CD99L2 CDC123 CDC42BPB CDC42EP3 CDC42SE2 CDC50A CDC5L CDH1 CDH2 CDH22 CDK16 CDK5RAP3 CDKN2AIP CDRT4 CELF2 CELF3 CELF4 CELSR3 CENPB CEP15 CEP164 CERS2 CES4A CFAP410 CFAP95 CFL1 CFL2 CGN CHCHD2 CHGA CHGB CHIC2 CHMP2B CHMP5 CHP1 CHPF CHPF2 CHST1 CHST8 CIC CIRBP CISD1 CKAP4 CKB CLASP2 CLASRP CLCN3 CLCN4 CLDN7 CLDND1 CLK1 CLN6 CLPX CLSTN3 CLTB CMTM6 CMTR2 CNBP CNEP1R1 CNIH1 CNIH4 CNN3 COA6 COBL COL6A1 COL6A2 COMMD2 COMMD6 COPA COPB1 COPB2 COPE COPS2 COPS3 COPS5 COPS7A COPZ1 COQ10B CORO7 COX16 COX20 COX4I1 COX5B COX6A1 COX6C COX7A2L CPD CPEB2 CPEB4 CPNE1 CPNE3 CREB3L2 CREBRF CREBZF CRELD2 CRIPT CRKL CRMP1 CRYZ CSDE1 CST3 CSTB CTNNB1 CTSA CTSL CUEDC1 CUL3 CUL4A CUL4B CXXC4 CYB5B CYB5R3 CYBC1 CYCS CYLD CYP51A1 CYRIA CYRIB CYSTM1 CYTH2 DAG1 DBNL DCAF8 DCTN1 DCTN2 DCTN4 DCTN6 DCUN1D5 DDAH1 DDR1 DDX1 DDX17 DDX6 DEAF1 DEGS1 DENND4C DENR DERA DEXI DGCR2 DGKQ DHRS7 DHX15 DHX36 DHX9 DIP2C DIPK2A DIS3L2 DISP3 DKK3 DLG4 DLG5 DLL4 DMTF1 DMTN DMWD DNAJA1 DNAJA2 DNAJC12 DNAJC22 DNAJC3 DNAJC4 DNM2 DPH3 DPM1 DPP7 DPY30 DRAP1 DSG2 DSTN DTX1 DUSP15 DUSP16 DVL1 DYNC2I1 DYNLL2 DYNLRB1 DYNLT3 EAPP ECH1 EDEM3 EEF1A2 EEF2 EFCAB14 EFHC1 EFNB3 EGR1 EHD3 EHMT1 EI24 EID1 EIF1 EIF1B EIF2AK2 EIF2S1 EIF3J EIF3M EIF4A1 EIF4A2 EIF4G2 EIF5 ELF1 ELF2 ELF3 ELL2 ELMO2 ELOC ELOVL5 EMC10 EMC3 EMC7 EMD EML5 EML6 ENO1 ENO2 ENOPH1 ENPP4 ENSA ENY2 EPB41L1 EPB41L5 EPCAM EPM2AIP1 EPN1 EPS15L1 EPS8L2 ERC1 ERG28 ERO1A ERRFI1 ESCO1 ESD ETFA ETNK1 EVI5L EVL EXOC4 EXOC5 EXOC6B F3 FADS2 FAM234A FAM32A FAM3C FAR1 FASN FASTK FAXDC2 FBLL1 FBLN7 FBRSL1 FBXL3 FBXO10 FBXO11 FBXO30 FBXO32 FBXW4 FDFT1 FDPS FDX1 FEM1B FEM1C FGFR1OP2 FH FIS1 FMR1 FNTA FOXJ3 FOXO6 FOXP4 FRK FSD1L FXYD6 FYRD1 FYTTD1 FZR1 GAA GABBR1 GABPB1 GADD45A GAL3ST1 GALNS GCK GDF11 GDF15 GET1 GFPT1 GIPR GLG1 GLIS3 GLUD1 GLYCTK GMFB GNA13 GNAI1 GNAI3 GNAO1 GNAQ GNAZ GNG10 GNG12 GNG2 GNS GOLGA3 GOLGA5 GOLM2 GOSR1 GP1BB GPBP1 GPC1 GPC3 GPC4 GPCPD1 GPI GPR160 GPR173 GPR180 GPRASP1 GPRC5C GRAMD1B GRIK3 GRIPAP1 GSE1 GSK3B GSKIP GSR GSTM3 GTF2A2 GTF3C6 GTPBP1 GUCD1 H1-0 H1-2 H2AJ H2BC21 HACD2 HACD3 HADHB HAPSTR1 HBP1 HDAC2 HDAC5 HDGF HDHD3 HDIP1 HDLBP HECTD4 HERC2 HID1 HINT1 HINT3 HIPK3 HMGCR HMGCS1 HMGN3 HNRNPA2B1 HNRNPD HNRNPH2 HNRNPH3 HNRNPK HNRNPL HNRNPU HNRNPUL1 HOOK1 HPCA HSBP1 HSD17B10 HSD17B4 HSP90AA1 HSP90AB1 HSP90B1 HSPA4L HSPA5 HSPA8 HSPA9 HSPD1 HTT HUWE1 HYAL4 HYOU1 IARS2 ICMT ID2 IDH1 IDI1 IER2 IFIT5 IFNGR1 IFT57 IGFBP5 IGSF21 IL13RA1 IL17RC IL6ST ILF2 INHBA INPPL1 INS INSIG1 INSM1 INTS1 IQSEC1 IQSEC3 IRF3 IRF6 IRGQ ISOC1 ISOC2 ITFG1 ITGAV ITM2B ITM2C ITPK1 IVNS1ABP JAKMIP2 JMJD8 JUN JUNB KBTBD2 KCNC3 KCNH2 KCNH6 KCTD10 KDELR1 KDELR2 KDM1A KDM3A KDM5C KHNYN KIAA0586 KIF12 KIF1A KIF3C KIF5A KIF5C KIFBP KIFC2 KIZ KLC1 KLC4 KLF10 KLF6 KLF7 KLHL15 KLHL2 KLHL22 KLHL24 KMT2E KNDC1 KPNA1 KPNA3 KPNA5 KPNA6 KPNB1 KRAS KRT18 KRT8 KSR2 KTN1 L1CAM LAMP2 LAMTOR3 LAMTOR5 LAPTM4A LAPTM4B LARP4 LATS1 LDHB LENG8 LEPROTL1 LIG4 LIN7C LLGL2 LMAN2 LMBRD1 LMF1 LPCAT1 LRCH2 LRCH4 LRFN2 LRIG1 LRIG3 LRP3 LRPAP1 LRPPRC LRRC10B LRRC20 LRRC37B LRRC42 LRRC4B LRRC58 LRRC8D LRRN2 LRRN3 LSAMP LSM8 LTAP1 LUC7L3 LYSMD2 LYSMD3 LZTS2 MAB21L4 MAFB MAGED2 MAGOH MAIP1 MAL2 MAN1A1 MAN2B2 MANEAL MANF MAP1B MAP1LC3B MAP2K1 MAP2K2 MAP2K4 MAP3K12 MAP3K2 MAP3K7 MAP4K4 MAP7D1 MAP9 MAPK1 MAPK10 MAPK1IP1L MAPK6 MAPK8IP1 MAPK8IP3 MAPKAPK2 MAPRE1 MAPRE3 MARCHF6 MARCHF7 MARCKS MAT2B MATCAP1 MAVS MBD1 MBD3 MCF2L MCFD2 MCL1 MCM7 MCRIP1 MCTS1 MDGA1 MDM2 MDM4 MEAF6 MED10 MED13 MED4 MED6 MEGF8 MEP1A METAP2 METTL9 MEX3C MGST2 MGST3 MIB2 MICAL1 MICOS10 MIF MIMS2 MINK1 MKNK2 MLLT3 MLXIPL MMGT1 MMP24OS MOAP1 MOB4 MOCS2 MORF4L2 MORN2 MOSPD2 MPC1 MPC2 MROH1 MSANTD4 MSL2 MSMO1 MT-ATP6 MT-CO1 MT-CO2 MT-CO3 MT-ND4 MT-ND6 MTA1 MTCL2 MTCL3 MTMR2 MTMR4 MTMR6 MTPAP MTSS2 MVB12B MXD1 MYH14 MYH9 MYLIP MYO16 MYO18A MYO1D NAA15 NAA20 NAA30 NARS1 NAT14 NCKAP1 NCOA4 NCOR1 NCOR2 NDFIP1 NDFIP2 NDRG3 NDST1 NDUFA1 NDUFA12 NDUFA2 NDUFA5 NDUFA6 NDUFA8 NDUFAB1 NDUFB1 NDUFB3 NDUFB4 NDUFB5 NDUFB7 NDUFB9 NDUFS1 NDUFV1 NEURL1 NFASC NFE2L2 NFIC NFU1 NHERF1 NHP2 NIP7 NIPSNAP3A NKAPD1 NKTR NKX2-2 NKX6-1 NLGN2 NLK NMD3 NME1 NME2 NME3 NOL11 NOL7 NOP53 NOVA2 NPC2 NPDC1 NPEPL1 NPHP3 NPTX2 NR1D1 NR1D2 NR3C1 NRAS NRG1 NRIP1 NRXN1 NRXN2 NSA2 NSMF NTNG2 NUCB1 NUDT21 NUFIP2 NUMA1 NUMBL NUS1 OBSL1 OCIAD1 OCLN ODC1 OFD1 OLA1 ORMDL2 OS9 OSTF1 OTUD4 OXLD1 PACS2 PAFAH1B1 PAFAH1B2 PAGR1 PAIP2 PAK2 PAM PARM1 PARP6 PAWR PBDC1 PBX1 PBX2 PBXIP1 PCBP4 PCDH1 PCDH17 PCDHA12 PCED1A PCGF2 PCGF3 PCGF5 PCMT1 PCMTD1 PCNT PCSK1N PDCD4 PDE8A PDHB PDK4 PDLIM1 PDZD8 PEA15 PEBP1 PERP PFDN2 PFN2 PGM2L1 PGRMC2 PHF10 PHF2 PHKA2 PI4KA PICALM PIGK PIGP PIGQ PIK3IP1 PIK3R1 PIK3R3 PILRB PINK1 PIP4K2C PIP5K1C PITPNM1 PITPNM2 PJA2 PKD1 PKD2 PKN1 PLA2G12A PLAA PLAC8 PLAGL1 PLCL1 PLEC PLEKHA1 PLEKHA6 PLEKHB2 PLEKHF2 PLEKHM2 PLPPR2 PLPPR3 PLRG1 PLS3 PLXNA2 PLXNB1 PLXNB2 PMVK PNISR PNP PNPLA7 PNRC1 PNRC2 PODXL2 POLD2 POLR2B POLR2G POLR2H POLR3GL POM121 POMP PPIB PPL PPM1A PPP1CB PPP1R10 PPP1R15B PPP1R1A PPP1R9A PPP2CA PPP2R2A PPP2R3B PPP3R1 PPP4R3A PPP6C PPP6R1 PPP6R2 PPRC1 PPT1 PRDM4 PRDX1 PRDX4 PRELID3B PREP PREPL PRKACA PRKAR1A PRKN PRPF19 PRPF40A PRR12 PRR14 PRRC2A PSD PSMA2 PSMA3 PSMA4 PSMB1 PSMB2 PSMB5 PSMC2 PSMD1 PSMD10 PSMD11 PSMD12 PSMD3 PSMD7 PSME1 PSME4 PSMF1 PSMG2 PTBP3 PTEN PTMS PTPN12 PTPN23 PTPN9 PTPRF PTPRN PTPRN2 PTPRS PTS PTTG1IP PUF60 PWWP3A QPCT QPRT R3HDM4 RAB10 RAB11A RAB12 RAB14 RAB18 RAB1A RAB22A RAB26 RAB27A RAB2A RAB33B RAB3C RAB3IP RAB4A RAB5A RAB6A RABAC1 RABEP2 RABGGTB RABL6 RAC3 RAD23A RALA RALGDS RALGPS1 RALY RAP1A RAP1GAP2 RAP2C RBAK RBFOX2 RBM6 RBM7 RBMS1 RBMX RBX1 RCN1 RDH10 RDH11 REC8 REEP2 REEP5 REV3L REXO2 RFK RFX6 RGL2 RGL3 RGMA RGS2 RIC3 RIMBP2 RIPK4 RIPPLY2 RIT1 RLIM RMND5A RNF103 RNF115 RNF128 RNF13 RNF14 RNF2 RNF208 RNF25 RNF7 RNPS1 RO60 ROCK1 RPTOR RRAGC RRAGD RRBP1 RSAD1 RSF1 RSRP1 RTL5 RTL8C RTRAF RUFY3 RUSF1 RWDD4 RXRA RYBP RYR1 S100A10 SACM1L SAFB2 SAMD5 SAP18 SAP30L SAR1B SAT1 SC5D SCAF1 SCAMP5 SCARA3 SCARB1 SCARB2 SCCPDH SCD SCFD1 SCG3 SCGN SCN3B SCN8A SCN9A SCOC SCP2 SCRN1 SDC3 SDC4 SDCBP SDCCAG8 SDF4 SDHB SDK2 SDR39U1 SEC11A SEC16A SEC61B SEC62 SECISBP2 SELENOF SELENOI SELENON SEM1 SEMA5A SENP5 SEPTIN11 SEPTIN5 SERF2 SERINC1 SERINC3 SERPINF2 SERTM2 SESN1 SESTD1 SEZ6L SEZ6L2 SF3B3 SF3B4 SFI1 SFT2D1 SFT2D2 SGCB SGSM2 SH3BGRL SH3GL2 SH3GLB1 SHC2 SHOC2 SIAH1 SIRT1 SKI SKIC3 SKIL SLAIN2 SLBP SLC16A11 SLC20A1 SLC22A17 SLC25A1 SLC25A33 SLC25A4 SLC25A46 SLC25A5 SLC26A11 SLC29A4 SLC2A11 SLC2A13 SLC30A1 SLC35B1 SLC35G2 SLC35H1 SLC38A1 SLC38A10 SLC38A2 SLC3A2 SLC43A2 SLC44A1 SLC44A2 SLC49A4 SLC4A2 SLC5A9 SLC6A6 SLC8A2 SLU7 SMAD5 SMAD7 SMARCA1 SMARCA5 SMC3 SMIM15 SMIM20 SMIM30 SMIM32 SMOX SMS SNRNP70 SNRPB2 SNRPE SNTG1 SNU13 SNX12 SNX13 SNX19 SNX2 SNX3 SNX4 SNX6 SOAT1 SORBS2 SOX4 SPATA13 SPATC1L SPCS1 SPG21 SPG7 SPPL2A SPRED3 SPRYD7 SPTBN1 SPTY2D1 SQLE SQSTM1 SRCAP SRD5A1 SREBF2 SRI SRP19 SRP54 SRP68 SRP72 SRP9 SRPRB SRSF3 SSBP4 SSR3 SST SSU72 STAG2 STAT3 STK25 STK32A STMN1 STMP1 STRN4 STT3A STT3B SUB1 SUGP2 SURF4 SV2A SVIP SYF2 SYMPK SYNJ2 SYNJ2BP SYP SYT4 SYT7 SYTL1 TAB2 TAF13 TAF7 TAFA5 TARBP1 TAS2R14 TAX1BP1 TBC1D10B TBC1D15 TBC1D9B TBL1XR1 TBPL1 TCEAL3 TCEAL8 TCEAL9 TCF25 TCF3 TCN2 TCP1 TDG TDP2 TEAD1 TECPR1 TECPR2 TENT5A TERF2 TFRC TGFBR1 THAP12 THBS3 TIA1 TIMM17A TIMM17B TIPARP TLK1 TM7SF2 TM9SF2 TM9SF3 TMA7 TMBIM1 TMBIM4 TMBIM6 TMCC2 TMCO1 TMED5 TMED7 TMEM106B TMEM126B TMEM130 TMEM132A TMEM14A TMEM165 TMEM167A TMEM167B TMEM175 TMEM176A TMEM176B TMEM179 TMEM183A TMEM198 TMEM259 TMEM263 TMEM33 TMEM38B TMEM50A TMEM59 TMEM68 TMEM70 TMEM9B TMSB15B TMTC3 TMX1 TNK2 TNRC6C TOB1 TOGARAM2 TOLLIP TOMM5 TOMM70 TOP1 TOR1A TP53 TP53INP1 TP53INP2 TPGS1 TPM1 TPM4 TPST1 TRAK1 TRAM1 TRAPPC5 TRAPPC9 TRIAP1 TRIM2 TRIM23 TRIM41 TRIM8 TRIM9 TRMT10C TRPS1 TSC22D1 TSC22D3 TSG101 TSHZ1 TSNAX TSPAN13 TSPAN3 TSPAN6 TSPAN7 TSPOAP1 TSPYL4 TTC14 TTLL3 TTLL5 TTR TTYH3 TUBA1A TUBA1B TUBB2A TUBB3 TUBG2 TUBGCP6 TUFT1 TUSC3 TWF1 TXNDC12 TXNDC17 TXNIP TXNRD1 UAP1 UBA52 UBB UBE2A UBE2B UBE2D3 UBE2G1 UBE2I UBE2K UBE2O UBE2Q2 UBE2R2 UBE2W UBE3A UBE4B UBL3 UBL5 UBR4 UBR5 UBXN1 UBXN4 UBXN6 UBXN7 UCHL1 UFC1 UFM1 UGCG UGDH UGT8 UHMK1 ULK1 UNC119B UNC13A UNC50 UNC5A UNC79 UNC80 UNK UQCR10 UQCRB USF2 USP14 USP47 USP9X UTP23 UTP3 UXT VAC14 VAMP3 VAMP7 VAMP8 VAPA VASH1 VBP1 VCPIP1 VDAC1 VEGFA VEZF1 VGF VMP1 VPS13B VPS16 VPS52 VPS54 VPS8 VTA1 VWA5B2 VWA8 WASHC4 WBP1 WBP2 WDR12 WDR13 WDR26 WDR70 WDR74 WDR83OS WNK1 WNK2 WNT4 WSB1 WSCD1 WSCD2 WWOX XIAP YBX1 YIPF4 YIPF5 YIPF6 YPEL2 YPEL5 YTHDF2 YTHDF3 YWHAE YWHAQ YWHAZ ZBED1 ZBTB10 ZBTB2 ZBTB20 ZBTB22 ZBTB33 ZBTB46 ZC3H15 ZC3H7B ZC3HAV1 ZDHHC14 ZDHHC20 ZFAND3 ZFP36 ZFP36L2 ZFR ZMAT1 ZMAT2 ZMPSTE24 ZNF12 ZNF121 ZNF148 ZNF24 ZNF251 ZNF260 ZNF281 ZNF337 ZNF358 ZNF362 ZNF423 ZNF44 ZNF512B ZNF516 ZNF561 ZNF576 ZNF606 ZNF609 ZNF625 ZNF644 ZNF654 ZNF709 ZNF76 ZNF791 ZNF83 ZNHIT1 ZNRF2 ZSCAN18

Column: mmc6.xlsx-Sheet1-Table_25_EC_cells_2_MDA5946T_-_24_h_control_vs_IFNα
Genes (457): A1CF ABAT ACLY ACO1 ACP2 ACTB ACTG1 ADAR AGO2 AGRN AGTRAP AHCY AKIRIN1 AKT3 AMFR ANKFY1 ANXA6 APH1A APOBEC3F APOL2 APOL6 APRT ARB2A ARHGEF10L ARID3A ARL3 ARLN ARRDC3 ASB1 ASIC4 ASPNAT ATP5MC2 ATP5ME ATP6V0E1 ATP9A ATXN7L3 AZI2 B2M BASP1 BATF2 BCOR BRD2 BST2 BTG2 BTN3A2 C1GALT1C1 C1QL1 C4orf33 C6orf62 CADPS CALR CAMK2N1 CAPN1 CASP7 CASTOR2 CBX5 CCNI CD164 CD47 CD63 CD68 CD74 CDC25B CDC34 CDC42BPB CDCP1 CDK16 CDK18 CDKN1C CDS2 CEACAM1 CERK CHMP3 CHMP5 CIRBP CLIP3 CLMP CLN3 CLN8 CLTB CMPK2 CMTM4 CMTR1 CNP COL4A5 COX17 CPQ CTSB CTXN1 CXorf38 CYTH2 DCAF6 DCTN1 DCX DDIT3 DDX24 DDX60 DDX60L DEAF1 DFFA DLG5 DNAJA1 DNASE2 DNPEP DPYSL2 DTX3L DVL1 DYNC1H1 DYNC1I1 DYNLT1 ECE1 EEF1G EEF2 EIF2AK2 EIF3A EIF3F EIF3L EIF4A2 EIF4B EIF4EBP2 ELF1 EMC7 EPCAM EPSTI1 ERAP1 ETV6 EXT1 F10 FAM171A1 FARP1 FASN FASTK FBXO6 FBXW5 FLYWCH2 FOCAD FUS FZD1 GABARAP GABRB3 GATD1 GC GCG GCNT1 GLRX5 GNB1 GNB2 GNG4 GPBAR1 GPR180 GPX4 GRINA GRN GSDMD GTPBP1 GUCD1 H1-0 H2BC21 H2BC8 H3-3A HDAC1 HDGFL3 HDLBP HELZ2 HERC5 HERC6 HIPK2 HMGCR HNRNPUL1 HSD17B14 HSH2D HSP90AB1 HSP90B1 HSPA5 HTATSF1 IDH1 IDS IFI16 IFI27 IFI30 IFI35 IFI44 IFI6 IFIH1 IFIT1 IFIT2 IFIT3 IFIT5 IFITM3 IGSF9B IL13RA1 IL17RC INTS3 IQSEC1 IRF1 IRF2 IRF7 IRF9 IRGQ ISG15 ISG20 ITGA3 ITM2B ITM2C KCNS3 KIF1A KIF5C KLHDC10 LAMP2 LAP3 LAPTM4A LEPROTL1 LGALS3BP LGMN LIPA LONRF2 LY6E MANF MAP1B MAP1LC3A MAP2K2 MAP3K15 MAP6 MAPK8IP1 MARCKS MARCKSL1 MAVS MAX MCF2L MDK METRN MGAT4B MIA3 MMP24OS MOV10 MT-ATP6 MT-CO1 MT-CO2 MT-CO3 MT-CYB MT-ND3 MT-ND4 MT-ND4L MT-ND5 MTG1 MTURN MUC3A MX1 MX2 MXD4 MYD88 MYL6B N4BP1 NACAD NAPA NCSTN NDUFAF8 NDUFC1 NDUFS5 NFE2L1 NIPSNAP3A NLGN2 NLRC5 NMI NOP53 NPDC1 NRSN2 NT5C3A NT5DC2 NUB1 NUDC NUDT3 OAS1 OAS2 OAS3 OAZ1 ODC1 OGFR OLFM1 OPTN ORAI2 PACS2 PAPSS2 PARM1 PARP10 PARP12 PARP14 PARP9 PBXIP1 PCDHA4 PCGF2 PCSK1N PDIA3 PDIA6 PEG10 PGRMC2 PHF11 PHPT1 PI4K2B PIK3AP1 PITRM1 PLA1A PLAAT4 PLAC8 PLEKHA4 PLSCR1 PML PNPT1 PNRC1 POLR2L PPDPF PPIB PPM1K PPP1R15B PPP6R1 PRDX4 PRKACA PRKD2 PRKDC PSMB10 PSMB8 PSMB9 PSME1 PTMS PTPRF PTPRN2 PTPRS QPCT RAB3B RAB3GAP1 RAB4A RABGAP1L RAP1GAP2 RBCK1 RCN1 REEP1 RFX3 RIGI RIMS2 RND3 RNF19B RNF213 RSAD2 RUNDC3A S100A6 SAMD9 SAMHD1 SAT2 SCARB2 SCG3 SCLT1 SDC4 SDK2 SELENOF SERPING1 SEZ6 SH3BGRL SH3GL3 SHFL SHISA5 SLC12A7 SLC25A28 SLC25A6 SLC35F5 SLC3A2 SLC75A1 SLFN5 SMG5 SMIM32 SNRPN SOAT1 SOD2 SOS2 SOX12 SP100 SP110 SPATC1L SPATS2L SPNS1 SPTBN1 STAT1 STAT2 STMN2 STUB1 SWI5 SYAP1 SYT7 TAF7 TAP1 TAP2 TAPBP TBL1X TDRD7 TENT5A TIMM10 TLN1 TMED7 TMEM140 TMEM50A TMEM62 TMSB10 TNFSF10 TNR TP53INP2 TRAPPC9 TRIM14 TRIM21 TRIM25 TRIM26 TRIM34 TRIM5 TRIM56 TRIR TRO TSPAN3 TTC3 TTLL7 TTR TUBB2B TUBB3 TUT4 TXNIP TXNL4A UBA6 UBA7 UBE2E2 UBE2L6 UBE2QL1 UBE2R2 UBE4B UBXN1 UBXN6 UFM1 UNC13A UNC93B1 UQCRB USF2 USP18 USP22 USP25 USP34 UVSSA VAT1 WDR13 WSB2 XAF1 XIAP XRN1 YBX1 YWHAE ZBTB33 ZBTB46 ZC3HAV1 ZCCHC2 ZNF706 ZNFX1 ZSCAN18

Column: mmc6.xlsx-Sheet1-Table_26_EC_cells_2_MDA5946T_-_48_h_control_vs_IFNα
Genes (426): ABAT ABL1 ACHE ACO1 ACTB ACTG1 ADA2 ADAR ADGRG1 AGAP1 AGRN AKT3 AMPD2 ANAPC15 ANKFY1 APLP1 APOL2 APOL6 ARB2A ARFGEF3 ARHGEF12 ARHGEF2 ARL2BP ARL3 ARL5B ASB1 ATOSA ATP13A3 ATP5MC2 ATP5MG ATP9A ATRNL1 B2M BAK1 BATF2 BMF BPNT2 BRD2 BRI3 BRWD3 BST2 BTN3A1 BTN3A2 C12orf75 C19orf12 C19orf53 C1QL1 C6orf62 CALB2 CAMK2N1 CASP7 CASTOR2 CBFA2T3 CBX5 CCNI CD24 CD74 CDK18 CDS2 CEACAM1 CERK CERS2 CFL2 CGN CHFR CHGA CHID1 CHMP3 CIRBP CLCN7 CLN3 CLSTN2 CMPK2 CMTM4 CMTR1 CNP CNTNAP2 CPE CRTC2 CTSD CYB5R3 CYTH1 DAB2IP DCX DDB1 DDX60 DDX60L DHRS2 DLG4 DNAJA1 DNAJB1 DNPEP DPYSL2 DSTN DTX3L DUSP5 E2F4 ECE1 EEF1A2 EEF1G EEF2 EGR1 EID1 EIF1 EIF2AK2 EIF3L EIF4A2 EIF4B ELAPOR1 EMC10 EMC4 ENSA ENTPD6 EPSTI1 ERAP1 ETV6 EXT1 FAM222A FASN FBH1 FGFR4 FLYWCH2 FOS FOXP1 FURIN GABARAP GC GHITM GNAQ GNG4 GOLGA3 GPBP1L1 GRINA GRN GSDMD GTPBP1 GTPBP2 H1-0 H3-3A HCFC1R1 HELZ2 HERC5 HERC6 HEXIM1 HIPK2 HIRA HNRNPR HSD17B14 HSH2D HSP90AB1 HSPA1A HSPA1B HSPH1 HTATSF1 HUWE1 HYOU1 IDI1 IDS IFI27 IFI30 IFI35 IFI44 IFI6 IFIH1 IFIT1 IFIT2 IFIT3 IFIT5 IFITM3 IRF1 IRF7 IRF9 IRGQ ISG15 IST1 ITGA3 ITM2C JUNB KCNS3 KCTD12 KDM2A KIF5C LAP3 LGALS3BP LIMD1 LMO4 LONRF2 LY6E LZTS2 MAF MAGED1 MANEAL MAP1B MAP3K12 MAPK8IP1 MAT2B MAVS MAX MDK MEST METRN MGST3 MIA2 MLLT3 MLLT6 MOV10 MT-ATP6 MT-CO2 MT-CYB MT-ND3 MT-ND4 MT-ND5 MTCL3 MUC3A MVB12A MX1 MX2 MYD88 N4BP1 NAPA NCSTN NDUFA5 NDUFAF8 NDUFB5 NECTIN2 NEFM NETO1 NFE2L1 NFE2L2 NLGN2 NLRC5 NMI NOP53 NPAS4 NR2F1 NR4A1 NR4A2 NT5C3A NT5DC2 NUDT3 OAS1 OAS2 OAS3 OGFR OPTN ORAI2 PAM PARP10 PARP12 PARP14 PARP9 PBX1 PBX2 PBXIP1 PCSK1 PCSK2 PEG10 PERP PFDN5 PHF11 PHPT1 PI4KB PIK3AP1 PITRM1 PLA1A PLA2G12A PLSCR1 PML PNPT1 PNRC1 POLR2L PPM1K PPP1R15B PPP1R9B PRKD2 PROX1 PSMB10 PSMB8 PSMB9 PSME1 PTBP3 PTPRN PTPRN2 PTPRS QPCT RAB13 RAB39A RAB3B RAB3C RAB3IL1 RAB4A RABGAP1L RAP2C RBCK1 RCAN2 REEP1 REEP5 RFX5 RIGI RIPK1 RNASE4 RNASEK RND3 RNF11 RNF19B RNF213 RNF43 RSAD2 RTL8C RTN3 RTRAF RUNDC3A S100A13 S100A6 SAMD9 SAMHD1 SAT2 SCAMP5 SCD SCLT1 SDR39U1 SEC11A SERF2 SEZ6 SEZ6L SFI1 SHFL SHISA5 SLC12A7 SLC25A28 SLC25A6 SLC35F5 SLFN5 SMG5 SMIM32 SND1 SNRPN SNX1 SOX4 SP100 SP110 SPATC1L SPATS2L SPCS1 SPECC1L SPTAN1 SRCAP SRP9 STAT1 STAT2 STAT6 STK39 STMN1 STMN2 STX12 SYAP1 SYNRG SYT7 TAF10 TAOK1 TAP1 TAP2 TAPBP TCEAL5 TDRD7 TENT5A TIMM10 TMA7 TMEM140 TMEM229B TMEM62 TMSB4X TNFSF10 TNR TOMM20 TOMM7 TOMM70 TRANK1 TRAPPC9 TRIM14 TRIM21 TRIM25 TRIM5 TRIM56 TSPAN7 TTC3 TUBA1A TUBA1B TUBA4A TUBB2B TUSC3 TXLNA TXNL4A UBA52 UBA7 UBE2E1 UBE2L6 UBE2QL1 UBL3 UBR5 UCP2 UNC50 UNC93B1 USP18 USP22 USP25 VAT1 VIM VPS54 VPS72 WDR13 WNT4 XAF1 XBP1 XRN1 YWHAE YWHAQ ZC3H4 ZC3HAV1 ZCCHC2 ZFP36L2 ZMIZ2 ZMYM3 ZNF592 ZNFX1 ZSWIM9

Column: mmc6.xlsx-Sheet1-Table_27_EC_cells_2_MDA5946T_-_24_h_control_vs_poly_I_C
Genes (56): ABHD16A ACTG1 ACTR1A AKAP11 AMPD2 ARPP19 ATP5ME ATP6V1G1 BASP1 BCOR BEX2 BRD4 C19orf53 CAMK2N1 CD81 COMMD7 CSTB ELOF1 F10 FLYWCH2 FMC1 GPBAR1 GRSF1 H1-10 HEXA HNRNPDL HTATSF1 IDI1 INA ISCU KRT18 LENG8 LRP10 MCF2L MOB1B NONO OTUB1 PATZ1 PCDHA4 PCGF2 PDZD8 PLP2 POLR1D PPDPF RERE RNF44 SERPINF2 SPCS1 SRP9 STX1A TATDN2 TCF25 TLK2 WDFY3 XBP1 ZDHHC5

Column: mmc6.xlsx-Sheet1-Table_28_EC_cells_2_MDA5946T_-_48_h_control_vs_poly_I_C
Genes (76): ACTG1 ARGLU1 ARHGAP35 ARHGEF10L BTG2 C18orf32 CFL1 CFL2 DNAJB1 DTX3L DUSP1 DVL3 EEF2 EGR1 EIF1 EIF2S3 EPSTI1 ERO1A FAM222A FOS GCG GLA HNRNPR HSPA1A HSPA1B IFI6 IFIH1 IFIT1 INS INTS1 IRF9 ISG15 IWS1 JAZF1 JUN KCTD12 LAMP1 MARCKSL1 MPRIP MT-ATP6 MT-CO1 MT-CO3 MT-ND4 MTCL3 MX1 MXD4 NDFIP1 NPAS4 NR4A2 NR4A3 OAS1 PARP12 PARP14 PARP9 PPP1R9B RCN1 REEP5 RNF152 RNH1 RTL8C RTRAF SERTM2 SRF SRP9 STAT1 STMP1 TCERG1 TOMM70 TSPAN3 TUSC3 UBA52 UFM1 USF2 VAMP2 VPS54 ZNF579

Column: mmc6.xlsx-Sheet1-Table_29_EC_cells_2_MDA5946T_-_24_h_control_vs_CVB3
Genes (86): ACTG1 ALDH1A1 AMPD2 ANKS6 ARRDC3 ATP6V0E1 BCOR BEX2 BRD4 C12orf57 C1QL1 CALM2 CBFA2T2 CBX6 CD99 CXXC5 EIF1 ENSA EPCAM ERLEC1 FDFT1 FH FUS G3BP2 GMFB GNAQ GOLPH3 H2AJ IDI1 ISCU JUND KLC1 LAMP2 MAGED1 MAGED2 MCF2L MOB1B NCKAP1 NDUFA5 NIPSNAP3A NPDC1 NUP133 PARM1 PATZ1 PCSK1N POLR1D PPDPF PPP1R1A PPP3R1 PRDX4 PRPF8 PTMS PTPRF RAB14 RAB1A RCN1 RERE RIMBP2 SAP18 SC5D SELENOF SELENON SERF2 SERINC1 SH3BGRL SKI SLC25A1 SOX12 SPTAN1 STMN1 TAF7 TBL1XR1 TCF25 TFRC TLK2 TMED7 TMEM167A TOMM20 TXNIP UBA52 UBE2E2 UBL3 USP18 VAMP3 WDR26 ZNF24

Column: mmc6.xlsx-Sheet1-Table_30_EC_cells_2_MDA5946T_-_48_h_control_vs_CVB3
Genes (731): AASDHPPT ABCA2 ABCA3 ABCD3 ACAP3 ACBD3 ACSL3 ACTR10 ACTR1B ACVR1 ADAMTS2 ADGRG1 ADGRL1 ADRA1B AFF3 AGAP1 AGBL4 AHR AK6 AKIRIN1 AKT2 ALCAM ALDH1A1 ALDH9A1 AMT ANKRD17 AP1G2 APBB3 APIP APLP1 APLP2 APP APPBP2 ARF1 ARGLU1 ARHGAP5 ARL2BP ARL5B ARLN ARMCX3 ARPP19 ARRDC2 ARRDC3 ARRDC4 ASMTL ATF4 ATP2A2 ATP2A3 ATP2B4 ATP5F1A ATP5F1B ATP5F1C ATP5F1E ATP5MG ATP5MK ATP6AP1 ATP6AP2 ATP6V0B ATP6V0E1 ATP6V1A ATP6V1B2 ATP6V1H ATP9A ATXN7L3B B2M BACE1 BASP1 BBC3 BCAM BCAP31 BCL10 BIRC2 BMI1 BORCS7 BRIX1 BSG BTF3L4 BTG1 BUB3 C18orf32 C1QL1 C21orf58 C3orf38 CACNA1H CADM4 CADPS CALM1 CALM2 CAND1 CAPZA1 CAPZA2 CARHSP1 CASP3 CASP6 CBFA2T2 CBFB CBX6 CCNC CCNG1 CCNG2 CCNL2 CD276 CDC123 CDC42EP3 CDC42SE2 CDK16 CDK5RAP3 CEBPZ CELF3 CENATAC CFL1 CFL2 CHCHD7 CHGA CHGB CHST1 CHST8 CIC CIRBP CISD1 CKAP4 CKB CLASP2 CLK1 CLPX CLSTN1 CLSTN3 CLTB CMTM6 CNBP CNEP1R1 COA6 COMMD6 COPS2 COPZ1 COQ10B COX16 COX20 COX6C CPEB4 CPNE1 CREBRF CRIPT CRKL CRMP1 CSMD2 CSNK1G3 CST3 CUL3 CUL4B CYB5R3 CYCS CYP51A1 CYTH2 DACH2 DCAF8 DCTN1 DCTN6 DCUN1D5 DDX3X DEAF1 DEGS1 DGCR2 DHX36 DHX9 DIPK2A DISP3 DKK3 DLG5 DLL4 DNAJA1 DNAJA2 DPH3 DPYSL4 DRAP1 DSG2 DSTN DTX1 DYNC1LI2 DYNLT3 DYRK1A E2F6 EAPP EEF2 EFNA3 EFNB3 EGR1 EID1 EIF1B EIF3J EIF4A1 EIF4G2 EIF5 ELF1 ELF2 ELF3 ELL2 ELOC EMC10 EMC7 EML6 ENO2 ENOPH1 ENSA ENY2 EPB41L3 EPCAM EPN1 ERC1 ERO1A ERRFI1 ESD ETFA EVL EXOC8 FAM234A FASN FBXL3 FBXO11 FBXO8 FDFT1 FEM1B FH FNTA FOXP1 FOXP4 FXYD6 FYTTD1 FZR1 G0S2 GAA GABPB1 GDF15 GET1 GFPT1 GLIS3 GLUD1 GLYCTK GMFB GNAI1 GNAQ GNAZ GNG10 GOLM2 GP1BB GPAT4 GPC1 GPR160 GPR173 GPRC5C GRIK3 GRIPAP1 GSK3B GSKIP GTF2A2 GTF3C6 H1-2 H2AJ HACD2 HACD3 HADHB HAPSTR1 HBP1 HDAC2 HDAC9 HDGF HDLBP HECTD4 HEXIM1 HID1 HINT1 HMGB2 HMGCR HMGCS1 HNRNPA2B1 HNRNPD HNRNPH2 HNRNPK HNRNPR HNRNPU HOOK1 HSP90AA1 HSP90B1 HSPA1B HSPA4L HSPA9 IARS2 ICMT ID2 IFIT5 IFNAR1 IGFBP5 INPPL1 INSM1 INSYN1 INTS3 IQSEC1 ITM2C JUN JUNB KAZN KBTBD2 KCNH6 KDELR2 KIF1A KIF3C KIF5A KIF5C KIFBP KLF10 KLHL15 KLHL24 KMT2E KPNA3 KPNA6 KRAS LAMP2 LAMTOR3 LAPTM4A LARP4 LATS1 LENG8 LEPROTL1 LIN7C LINGO1 LMAN2 LPCAT1 LRPAP1 LRPPRC LRRC10B LRRC8D LRRN2 LSAMP LYSMD3 MAB21L4 MAK16 MAL2 MAN2A2 MANEAL MAP1LC3B MAP2K2 MAP3K12 MAP3K13 MAP7D1 MAPK1 MAPK1IP1L MAPK6 MAPRE3 MAPT MAT2B MCL1 MED10 MED13 MED4 MED6 METAP2 MICOS10 MIER1 MINK1 MMGT1 MMP24OS MOAP1 MOB1B MOB4 MPC2 MSL2 MSMO1 MT-CO1 MTCL2 MTX2 MYH14 MYO16 MYO18A NAA15 NAA30 NAT14 NCAM1 NCKAP1 NCOA4 NCOR2 NDRG3 NDST1 NDUFA1 NDUFA12 NDUFA5 NDUFA8 NDUFAB1 NDUFB4 NDUFV1 NEK7 NFASC NFE2L2 NHERF1 NIP7 NIPBL NIPSNAP3A NKIRAS1 NKX2-2 NLGN2 NOL7 NOP53 NPC2 NPDC1 NR1D1 NR1D2 NRAS NSA2 NUFIP2 NUS1 OBSL1 OCIAD1 OCLN ODC1 OFD1 OLFM2 ORMDL1 OS9 OSTC OTUD4 PAFAH1B2 PAIP2 PARM1 PAWR PBDC1 PBX1 PBX2 PBXIP1 PCED1A PCGF2 PCSK1 PCSK1N PCSK2 PCYT2 PDCD10 PDCD4 PDHB PDIK1L PEX13 PFDN2 PFKP PGGT1B PGRMC2 PHF12 PHF2 PIGT PIK3R1 PILRB PIM2 PITPNM1 PITRM1 PJA2 PKD1 PKD2 PLAA PLAC8 PLD3 PLEKHA1 PLEKHA6 PLEKHB2 PLEKHF2 PLS3 PLXNB2 PNPLA7 PNRC1 PNRC2 PODXL2 POLR2B POLR2H POM121 POMP PPIB PPP1CB PPP1R10 PPP1R15B PPP1R1A PPP1R3F PPP2CA PPP2R2A PPP3R1 PPP6C PRDX3 PREPL PRKAR1A PRPF40A PRR12 PSD PSMB1 PSMB5 PSMC2 PSMD10 PSMD3 PSMD4 PSMG2 PTEN PTMS PTPN12 PTPRF PTPRN PTPRN2 PTPRS PTTG1IP R3HDM2 RAB11A RAB14 RAB18 RAB1A RAB27A RAB2A RAB33B RABGGTB RANBP6 RAP1GAP2 RAP2C RBAK RBM5 RBM6 RBM7 RBMX REEP2 RGMA RGS2 RHBDD2 RIC3 RIMBP2 RIPPLY2 RIT1 RLIM RMDN1 RMND5A RNF111 RNF128 RNF14 RNF4 RO60 RPTOR RRAGD RSRP1 RTL8C RTRAF RUSF1 RYBP SAP18 SAR1B SAT1 SC5D SCAMP5 SCARA3 SCARB2 SCCPDH SCG2 SCRN1 SDC3 SDF4 SDHB SDK2 SDR39U1 SEC61B SELENON SEPTIN5 SERINC1 SESN1 SESTD1 SEZ6 SEZ6L SEZ6L2 SF3B3 SFT2D2 SH3BGRL SH3GLB1 SHC2 SHTN1 SIAH1 SLBP SLC22A17 SLC25A33 SLC35G2 SLC38A10 SLC38A2 SLC44A2 SLC6A6 SLIT1 SLU7 SMAD5 SMARCA1 SMARCA5 SMIM15 SMOC1 SNU13 SNX2 SNX3 SNX6 SOAT1 SPG7 SPPL2A SPTBN1 SRCIN1 SREBF2 SRP9 SRSF3 SST STAG2 STK25 STMP1 STT3B SUGP2 SUMF2 SV2A SVIP SYF2 SYNJ2BP SYP TACC2 TAF13 TAF7 TAS2R14 TBC1D15 TBL1XR1 TCEAL8 TCEAL9 TDP2 TENT5A THAP1 TM7SF2 TM9SF2 TM9SF3 TMED7 TMEM130 TMEM14A TMEM160 TMEM167A TMEM183A TMEM68 TMEM70 TMX4 TOB1 TOMM5 TOMM70 TOP1 TOPORS TP53 TP53INP2 TPD52L2 TPGS1 TPM1 TPST1 TRAK1 TRAM1 TRAPPC5 TRAPPC9 TRIAP1 TRIM23 TRMT10C TSC22D1 TSC22D3 TSPAN6 TTC14 TTLL3 TTYH3 TXNDC17 TXNIP UBB UBE2B UBE2D3 UBE2G1 UBE2Q2 UBE2R2 UBL3 UBL5 UBXN6 UCHL1 UFC1 UFM1 UGCG UGDH UGT8 UHMK1 UNC119B UNC5A UQCR10 UQCRB USF2 USP53 UTP23 UTP25 UTP3 VAC14 VAMP8 VARS1 VDAC1 VEZF1 VMP1 VPS52 VPS54 VWA5B2 WASHC4 WDR13 WDR26 WDR48 WSB1 WSCD1 XIAP XPO1 YIPF4 YOD1 YPEL2 YTHDF2 YTHDF3 YWHAQ YWHAZ ZBTB1 ZBTB10 ZBTB2 ZBTB33 ZBTB6 ZDHHC14 ZFP36 ZFP36L2 ZMAT2 ZMIZ1 ZNF12 ZNF121 ZNF260 ZNF281 ZNF44 ZNF512B ZNF625 ZNF639 ZNF644 ZNF709 ZNF791 ZSCAN18

Column: mmc6.xlsx-Sheet1-Table_31_EC_cells_3_MDA5946T_-_24_h_control_vs_IFNα
Genes (638): AARS1 ABCA3 ABHD16A ACLY ACTG1 ACTR1B ADAMTS2 ADAR ADCYAP1 ADGRG1 AGPAT1 AGRN AIP AKIRIN1 AKT1 ALKBH5 ANAPC11 ANKFY1 ANKRD10 AP3B1 APLP1 APMAP APOL2 APOL6 ARF1 ARHGDIA ARID4B ARL2 ARL6IP4 ARMCX2 ARMCX3 ARRDC3 ASCC3 ASCL1 ASIC4 ASS1 ATAD2B ATN1 ATP5F1E ATP5IF1 ATP5MC2 ATP5ME ATP5MG ATP6AP1 ATP6V0C ATP6V0D1 ATXN7 B2M BAG1 BASP1 BAX BBLN BCAM BCAT2 BCL2L1 BCOR BEX1 BLZF1 BSG BST2 C12orf57 C12orf75 C19orf53 C1QL1 C1orf122 C6orf120 CALB2 CALD1 CAMK2N1 CAND1 CAPN1 CARHSP1 CATSPERG CBLN1 CBX5 CBX6 CCDC124 CCDC28B CCDC92 CCNI CCNL1 CD47 CD63 CD68 CD74 CD99 CDC42BPB CDK16 CDK5R2 CDKN1A CEACAM1 CES4A CFDP1 CFL1 CFLAR CHCHD2 CHD2 CHGA CHGB CHLSN CHMP2A CHMP3 CHMP4B CHMP5 CHPF CIMAP1B CKB CLINT1 CLIP4 CLPTM1 CLTB CMPK2 CMTR1 CNIH2 CNP COL27A1 COL5A2 COX6A1 COX7A2 COX7A2L COX8A CPE CPQ CRMP1 CSNK1D CST3 CTNNBIP1 CTSD CUL4B CUTA CXXC5 CYB5R3 DAP DCTN1 DCX DDIT3 DDOST DDR1 DDX17 DDX3X DDX60 DDX60L DEAF1 DENND2A DGLUCY DHRS2 DHX36 DLG1 DMAP1 DMTN DNAH14 DNAJA1 DNHD1 DNPEP DPY19L1 DPYSL2 DRAP1 DTX3L DYNLL2 DYNLRB1 ECH1 EEF1A2 EEF1G EEF2 EID1 EIF2AK2 EIF2S3 EIF3A EIF4EBP2 EIF4H ELAPOR1 EMC10 ENO1 ENSA EPN1 EPSTI1 ERBB3 ERO1A ETFB ETV6 EVA1B EXOC6 EXT1 FAM171A2 FAM174B FAM222A FAM234A FAR1 FASN FBXL16 FBXW5 FGD1 FIS1 FLOT2 FLYWCH2 FMR1 FOXA2 FOXP4 FTH1 FTL GABARAP GABRB3 GC GCHFR GDF11 GNB1 GNB2 GNG4 GOLM1 GOSR2 GPC1 GPHN GPR107 GPR180 GPX4 GSDMD GSK3A GTPBP1 GTPBP2 H1-10 H1-2 H2AJ H3-3A H4C16 HADHA HAGH HDGF HDGFL3 HDLBP HELZ2 HEPACAM2 HERC5 HERC6 HEXD HIPK2 HNRNPA0 HNRNPU HNRNPUL1 HOPX HSD17B14 HSH2D HSP90AB1 HSPA1B HSPA5 HSPA8 HTATSF1 IBTK IFI30 IFI35 IFI44 IFI44L IFI6 IFIH1 IFIT1 IFIT3 IFIT5 IGFBP2 IGFBP5 IL17RC INA INO80E INSM1 INTS3 IRF2BPL IRF7 IRF9 IRGQ ISG15 ITM2B ITM2C JAZF1 JMJD1C JUND KCNS3 KCTD12 KIAA0586 KIAA1217 KIF3C KIF5C KMT2E LAMP1 LAMTOR1 LAMTOR4 LAP3 LENG8 LGALS3BP LGMN LPP LRCH2 LRIG3 LRP11 LRPAP1 LRRFIP2 LRRN2 LRSAM1 LUC7L2 LY6E MAB21L4 MAF1 MAFB MAGEH1 MANEAL MAP1B MAP2 MAP2K2 MAP6 MAP7D1 MAPK3 MAPK8IP1 MARCHF6 MARCKS MARCKSL1 MAX MCF2L MCRIP1 MDK MDM4 METRN MFSD6 MGAT4B MID1IP1 MIER1 MIF MMP24OS MOV10 MT-CYB MT-ND3 MT-ND4 MTCL2 MTERF4 MUC3A MX1 MX2 MXD4 MXRA7 MYD88 MYL6 N4BP2L2 NAPA NAT14 NCOR2 NDUFA11 NDUFA13 NDUFA2 NDUFB11 NDUFV2 NECTIN1 NEFM NEK7 NEUROD1 NF1 NHERF1 NICOL1 NKTR NLRC5 NME2 NOP53 NPC2 NPDC1 NR3C2 NRDC NSD1 NSL1 NSUN4 NT5C3A NUCB1 NUCKS1 NUCLEOLIN NUDC NUTF2 OAS1 OAS3 OAZ1 OCLN OGFR ONECUT2 OPTN OS9 PARP10 PARP12 PARP14 PARP9 PATJ PBXIP1 PCBD1 PCGF2 PCM1 PCSK1 PCSK1N PCSK2 PEG10 PERP PFN1 PGRMC1 PHF11 PHPT1 PIAS2 PIN1 PINK1 PIR PKN1 PLD3 PLEKHA6 PLSCR1 PML PMVK PNMA1 PNPT1 PNRC1 POLR1D PPDPF PPL PPM1K PPP1R1A PPP6R1 PRDX2 PRDX5 PRKACA PRKCSH PRKD2 PRR12 PSEN1 PSMB8 PSMD3 PSME1 PSME4 PTMS PTOV1 PTPRN PTPRN2 PTPRS PTTG1IP QDPR QPRT RAB13 RAB15 RAB3B RAB3C RAB3GAP1 RAB5A RAB7A RABGAP1L RABL6 RAD23A RAPGEF2 RBBP6 RBCK1 RBM22 RBM25 RC3H2 RCAN2 RCN1 RCOR3 REC8 REEP5 REPS1 REXO2 RGMA RHBDD2 RHOA RHOC RIC3 RIGI RIMKLB RNASEK RNF11 RNF187 RNF213 RNF31 RNF4 ROMO1 RSAD2 RTL5 RTN3 RUNDC3A S100A11 S100A13 SAMHD1 SAT1 SAT2 SCAMP5 SCARB2 SCG2 SCG3 SCLT1 SCP2 SDF4 SDK2 SEC11C SEC24B SEC24D SEC62 SELENON SENP2 SENP6 SERINC2 SERTM2 SEZ6L SEZ6L2 SF3B5 SH3BGRL3 SH3KBP1 SHANK2 SHFL SHISA5 SIPA1L3 SLC25A28 SLC25A39 SLC35F5 SLC8A1 SMAD3 SMCHD1 SMG5 SNX14 SOX4 SP100 SP110 SP140L SPATS2L SPG11 SPINT2 SPTBN1 SSR2 SSR4 SSTR1 STARD10 STAT1 STAT2 STAT3 STK25 STMN2 STRADA STUB1 STX17 SULF2 SUPT5H SVBP SYAP1 SYNJ2 SYT13 SYT5 SYT7 TAP1 TAP2 TAPBP TBC1D9B TCEAL3 TCEAL8 TCF25 TCIRG1 TDRD7 TENT5A TIA1 TIMM10 TLE5 TMBIM4 TMEM141 TMEM63A TMSB4X TPGS1 TPP1 TRAFD1 TRAPPC5 TRIM14 TRIM21 TRIM25 TRIM26 TRIM5 TRIM56 TRIP12 TRIR TRNT1 TSPYL1 TSR3 TTLL5 TTYH3 TUBA4A TUBB2B TXNIP TXNL4A TXNRD1 UBA1 UBA6 UBA7 UBE2E2 UBE2L6 UBE2Q1 UBL3 UBR2 UBR5 UBXN6 UCP2 UFM1 UGGT2 UHMK1 UNC93B1 UQCR10 USF2 USP18 USP22 USP25 VAC14 VAMP2 VAMP3 VARS1 VASP VAT1 VEGFB VIL1 VIM VPS28 VPS54 VTN VWA1 WASHC4 WDR13 WDR20 WDR33 WSB2 XAF1 XIAP XRN1 YBX1 YIPF3 YWHAE YWHAZ ZC3HAV1 ZFTA ZFYVE9 ZMYM2 ZNF358 ZNF532 ZNF580 ZNF706 ZNF75A ZNF83 ZNF841 ZNFX1

Column: mmc6.xlsx-Sheet1-Table_32_EC_cells_3_MDA5946T_-_48_h_control_vs_IFNα
Genes (367): ABAT ABCA3 ACLY ACSF2 ACTB ACTG1 ADAR ADGRG1 AGAP1 AGRN AHDC1 AKT3 ALPK3 AMPD2 ANKFY1 APMAP APOL2 APOL6 ARAF ARFGEF3 ARHGEF12 ARID4B ARL2 ARMCX2 ARRDC1 ATOSA ATP13A3 ATP5F1E ATP5MC2 ATP5MG ATP9A ATRNL1 B2M BCAR1 BRI3 BST2 C21orf58 CACNA1C CALB2 CBX5 CCNI CCNL2 CCT6A CD68 CD74 CDK12 CEACAM1 CHGA CHMP3 CLCN3 CLCN7 CLN3 CMPK2 CMTR1 CNGA3 CNGA4 CNIH2 CNP COA4 COX4I1 COX7A2 COX7A2L CRMP1 CRYBA2 CTSD DCTN3 DCX DDB1 DDIT3 DDX17 DDX56 DDX60 DDX60L DGLUCY DHX34 DISP3 DLG4 DNAJB1 DNPEP DPYSL2 DTX3L ECE1 ECHS1 EDIL3 EEF1A2 EEF1G EEF2 EGR1 EIF1 EIF2AK2 EIF3A EIF3L EIF4A2 ELF3 EMC4 EML6 ENSA ENTPD6 EPHX2 EPSTI1 EVA1B EXT1 FAM222A FAM3C FARP1 FASN FBRSL1 FBXO44 FLCN FNBP4 FNIP2 FOS FOSB FURIN GABARAP GDI1 GLA GNAQ GNG4 GOLGA3 GPC1 GRINA GSDMD GTPBP1 GTPBP2 H1-0 HACD3 HADHA HELZ2 HERC5 HERC6 HERPUD1 HEXD HEXIM1 HMGCS1 HSD17B14 HSH2D HSP90AA1 HSPA1A HSPA1B HSPD1 HTATSF1 HUWE1 HYOU1 IDI1 IER2 IFI35 IFI44 IFI44L IFI6 IFIH1 IFIT1 IFIT3 INA INS IRF7 IRF9 IRS2 ISG15 IST1 JUN JUNB KCTD12 KIF5C KLF4 LAP3 LGALS3BP LY6E MAF MAGED1 MAP1B MAP3K12 MAP3K4 MAPK8IP1 MAX MCF2L MCRIP1 MDK MEST METRN MGST3 MIA2 MLLT3 MLLT6 MOV10 MT-ATP6 MT-CO1 MT-CO2 MT-CO3 MT-CYB MT-ND4 MT-ND4L MT-ND5 MTF2 MUC3A MX1 MYD88 MYO15B NAPA NDUFA13 NECTIN2 NECTIN3 NEFM NETO1 NEU1 NEURL1 NFE2L1 NLRC5 NOP53 NR4A1 NR4A3 OAS1 OAS3 OAZ2 OGA OGFR OPTN OTUD5 PAM PANK3 PAPSS2 PARP10 PARP12 PARP14 PARP9 PATZ1 PBXIP1 PCNT PCNX2 PCSK1 PCSK2 PDIA3 PEG10 PELI3 PERP PHF11 PITPNA PLEKHA7 PLPP3 PLSCR1 PML PNPT1 PNRC1 POLR1D POLR2H PPIB PPM1K PPP1R15B PPP1R9B PRKD2 PRRG2 PSMB8 PSME1 PSME4 PTBP3 PTPRN2 PTPRS QPCT RAB13 RAB25 RAB3B RAB3C RABGAP1L RABL6 RBCK1 RBM15B RCAN2 REC8 REEP5 RGMA RGS2 RHOB RIGI RIMBP2 RNF11 RNF213 ROCK1 RSAD2 RTL5 RTL8C RTN3 RUNDC3A S100A6 SAMHD1 SAT1 SCARB1 SCLT1 SDK2 SDR39U1 SEC11A SEZ6L SGCD SHFL SHISA5 SLC12A7 SLC39A7 SLC4A8 SMAD3 SMARCA1 SND1 SNX1 SP100 SP110 SPATS2L SPCS1 SPTAN1 SQSTM1 SSBP4 SST STAT1 STAT2 STAT6 STK39 STMN2 SYAP1 SYNRG TAF10 TAOK1 TAP1 TAP2 TAPBP TCERG1 TDRD7 TENM1 TENT5A TIMM10 TIMM13 TMEM33 TMEM63A TMSB10 TNR TOMM20 TPGS1 TRAPPC9 TRIM14 TRIM21 TRIM25 TRIM56 TSPAN7 TSPYL4 TTC3 TTR TUBA1B TUBB2B UBA7 UBE2L6 UBE2QL1 UCP2 UFM1 USP18 USP25 USP48 VARS1 VIM VPS72 VWA5B2 WNK1 XAF1 XBP1 XRN1 ZC3H4 ZC3HAV1 ZFAND3 ZFHX3 ZFP36L2 ZNF3 ZNFX1
